Paper: PMC10976740
Source: Rummagene, which extracts columns of genes from supplementary tables. Genes are given as human symbols even where the study used another organism, and not in the table's order.

Column: 40001_2024_1805_MOESM6_ESM.pdf-0-Gene_name
Genes (39): ACTG2 AEBP1 ANTXR1 ASPN BGN C3 CALD1 CCL21 CNN1 COL10A1 COL11A1 COL1A1 COL1A2 COL3A1 COL5A2 COL6A3 COL8A1 COMP CTHRC1 DES FN1 FNDC1 GREM1 IGFBP5 LUM MGP MYH11 POSTN PRELP SFRP2 SFRP4 SPARCL1 SPOCK1 SPP1 SULF1 TAGLN THBS2 TNC TNS1

Column: 40001_2024_1805_MOESM6_ESM.pdf-1-GPNMB
Genes (42): ADAM12 AKAP12 ANGPTL2 AOC3 APOE C1S CAVIN1 CCDC80 CCL18 CHRDL1 COL12A1 COL15A1 COL5A1 DCN DPYSL3 EFEMP1 FBLN2 FBN1 FCGR3A FLNA GAS1 HTRA3 INHBA ISLR ITGA5 LMOD1 MARCO MMP2 MRC2 MXRA5 MYL9 OLFML2B PLN RAB31 SERPINE1 SERPING1 SPARC SYNM TIMP2 TIMP3 TPM2 VCAN

Column: 40001_2024_1805_MOESM6_ESM.pdf-2-NEXN
Genes (42): ACTA2 ADAMTS2 APOD ARL4C C1R CCN2 CHRDL2 CLU COL14A1 COL6A1 COL6A2 CPXM2 CYBRD1 DDR2 DEPP1 EMILIN1 FAP FBLN1 FLNC FSTL1 HSPB7 HSPB8 HTRA1 ITGA11 MFAP4 MFAP5 MMP14 MMP9 MSRB3 MXRA8 MYLK NNMT OLR1 PDGFRB PRRX1 PTGIS SERPINF1 SSC5D SYNPO2 TGFB3 THBS4 WWTR1

Column: 40001_2024_1805_MOESM6_ESM.pdf-3-BASP1
Genes (42): A2M ADAMTS12 AQP1 BEX4 CALB2 CCN1 CD163 CDH11 CERCAM COL18A1 COL8A2 CRABP2 CRISPLD2 EHD2 FABP4 FIBIN FILIP1L GFPT2 GGT5 HEG1 JCAD LOX LRRC15 LTBP2 MEDAG MMP11 MSN NRP2 NTM NXN PLXDC2 PXDN RAMP1 SDC2 SLC2A3 SORBS1 THBS1 TMEM47 TNFAIP6 TREM2 UCHL1 VIM

Column: 40001_2024_1805_MOESM6_ESM.pdf-4-COL4A2
Genes (42): AHNAK2 ANXA6 APOC1 ATP2B4 CCL2 CD93 CFH CHI3L1 CILP CLCA1 CLMP COL16A1 COL4A1 CRYAB CTSK DUOXA2 ELN FCGBP FERMT2 FHL1 GEM GLIS2 GUCY1A1 HSPG2 ITLN1 LHFPL6 LTBP1 MAFB MUC2 MYH10 NOTCH3 NRP1 OLFM4 PHGR1 PIGR PPP1R18 REG4 SCRN1 SMARCA1 SPINK4 ZEB1 ZG16

Column: 40001_2024_1805_MOESM6_ESM.pdf-5-DEFA5
Genes (42): AGR3 AKR1B10 ATOH1 B3GNT6 CA2 CA4 CCL28 CEACAM7 CKB CLCA4 CTSE DEFA6 DMBT1 DUOX2 FAM3D GPA33 GPR15LG GUCA2A HEPACAM2 HMGCS2 ID1 JCHAIN LCN2 LRRC26 LYPD8 NICOL1 NOS2 PI3 PLA2G2A RAB5IF REG1A REG3A RETNLB RNF186 SELENBP1 SPDEF ST6GALNAC1 TFF1 TFF3 TSPAN1 UGT2B17 VSIG2

Column: 40001_2024_1805_MOESM6_ESM.pdf-6-TPSG1
Genes (42): ADH1C ADTRP ALDOA AMN ATP5ME C11orf86 CDC42EP5 CDX1 CES3 COMTD1 COXFA4L3 DEGS2 ENDOG ETHE1 FABP1 FTH1 GGT6 GNG5 GPT ITM2C L1TD1 LCN15 MOGAT2 MRPL12 MS4A12 MUC1 NUDT8 NXPE4 PCBP1 PDZK1IP1 PLAC8 POLR2I S100P SMIM22 SPINK1 STYXL2 TMEM141 TMEM160 TMEM238 TMEM54 UQCR11 WFDC2

Column: 40001_2024_1805_MOESM6_ESM.pdf-7-LGALS4
Genes (42): AKR7A3 APOBEC1 BLOC1S1 C2CD4B C4BPA CAPN9 CASP5 CHCHD10 CLDN3 COL9A2 COX8A CXCL14 DHRS9 DPEP1 ELAPOR1 ERN2 FFAR4 GUCA2B HHLA2 HSD11B2 IGFBP2 KRT20 LEFTY1 MCRIP2 MEP1A MRAP2 MRPL41 MT1G MUC4 NAT2 NDUFS7 NME2 NRARP PRELID1 PXMP2 RPS10 SERPINA1 SLC25A10 SLC26A3 SMIM32 TCN1 ZC3H12A

Column: 40001_2024_1805_MOESM6_ESM.pdf-8-NDUFA11
Genes (42): ACADS ADAT3 ADH6 ALKBH7 ATP5F1D ATP5MF BTNL3 CASP1 CCL20 CDHR5 CHP2 CLDN2 CXCL3 DPM3 EIF4EBP3 ENTPD8 FABP2 GCNT3 GDF15 HYAL1 IHH KLF4 KLK12 LGALS2 LRATD1 LRG1 LRRC19 MFSD2A MRPL2 NDUFB8 NEURL1 NPDC1 PITX1 PLA2G10 PPP1R14D PRAC1 RABAC1 SLC44A4 SULT1B1 UQCR10 UQCRQ XDH

Column: 40001_2024_1805_MOESM6_ESM.pdf-9-ANTKMT
Genes (16): AGR2 B3GNT7 BTNL8 C12orf57 CDHR1 COX5B COX6A1 FOXA3 MAZ MYO1A RAB26 REG1B SNORC STARD10 TMEM256 TST
